Paper: PMC5674861
Source: Rummagene, which extracts columns of genes from supplementary tables. Genes are given as human symbols even where the study used another organism, and not in the table's order.

Column: 13104_2017_Article_2885.nxml--Analyte
Caption: cohort was tested for correlations between individual biomarker levels and time in freezer (Table **3**)  Test for correlation between analytes and time in freezerC3FIFBFDC5sCR1C3aiC3bBbTCCFHC1qC1 inhibitorC4C9sCR2ClusterinCRP
Genes (9): C3, C4A, C5, C9, CFI, CRP, ELP1, FH, SFXN1
